Paper: PMC4149490
Gene lists read by software from the paper's tables and supplementary files (Rummagene). Names were converted to human gene symbols, whatever the organism studied; row order is not kept.

Column: pone.0105602.s011.xlsx-Sheet1-Table_S6_Cell_surface_profiling_data_of_samples_in_Figure_3
Caption: to rapidly identify cell surface proteins associated with specific cell types or disease states. **Table S6**  Cell surface profiling data of samples in Figure 3 . (XLSX)  Click here for additional data file
Genes (270): ABCG2, ACE, ACKR1, ADGRE2, ALCAM, ANPEP, ATP1B3, B3GAT1, BMPR1A, BSG, BST1, BST2, BTLA, C5AR1, CA9, CCR1, CCR2, CCR3, CCR4, CCR5, CCR6, CCR7, CCR8, CCR9, CD101, CD109, CD14, CD151, CD160, CD163, CD164, CD177, CD180, CD19, CD2, CD200, CD207, CD209, CD22, CD226, CD24, CD244, CD247, CD27, CD274, CD276, CD28, CD33, CD34, CD36, CD37, CD38, CD4, CD40, CD40LG, CD44, CD46, CD47, CD48, CD5, CD52, CD53, CD55, CD58, CD59, CD6, CD63, CD69, CD7, CD70, CD72, CD74, CD80, CD81, CD82, CD83, CD84, CD86, CD8A, CD9, CD93, CD96, CD99, CDCP1, CDH1, CDH2, CDH3, CDH5, CDH6, CEACAM5, CEACAM6, CEACAM8, CLEC10A, CLEC4A, CLEC4C, CLEC4M, CR1, CR2, CRTAM, CSF1R, CSF2RA, CSF2RB, CSF3R, CTLA4, CXCR1, CXCR3, CXCR4, CXCR5, CXCR6, DDR1, DPP4, ENPEP, ENPP3, ENTPD1, ERBB2, F11R, F3, FAS, FASLG, FCAMR, FCAR, FCER2, FCGR1A, FCGR3B, FCRL5, FGFR2, FGFR3, FGFR4, FLT3, FUT4, FZD4, FZD9, GP9, GYPA, ICAM1, ICAM2, ICAM3, ICOS, ICOSLG, IFNGR1, IGF1R, IGF2R, IL12RB1, IL15RA, IL17RA, IL18R1, IL18RAP, IL1R2, IL2RB, IL2RG, IL3RA, IL4R, IL5RA, IL6R, IL6ST, IL7R, IL9R, INSR, ITGA1, ITGA5, ITGA6, ITGAE, ITGB1, ITGB2, ITGB3, ITGB4, ITGB7, JAG1, JAM2, KDR, KIR2DS1, KIT, KLRB1, KLRC2, KLRD1, KLRK1, L1CAM, LAG3, LAIR1, LAMP1, LAMP2, LAMP3, LEPR, LIFR, LILRA4, LRP1, LTBR, LY9, MCAM, MME, MPL, MRC1, MS4A1, MSR1, MST1R, MUC1, NCAM1, NCR1, NCR2, NCR3, NECTIN1, NECTIN2, NGFR, NRP1, NT5E, PDCD1, PDCD1LG2, PECAM1, PLAUR, PRNP, PROM1, PTGDR2, PTPRJ, PVR, SDC1, SELE, SELL, SELP, SELPLG, SEMA4D, SEMA7A, SIGLEC1, SIGLEC5, SIGLEC7, SIRPB1, SIRPG, SLAMF1, SLAMF6, SLAMF7, SLC44A1, SPN, TFRC, THBD, THY1, TLR1, TLR10, TLR2, TLR3, TLR4, TLR6, TLR8, TLR9, TNFRSF10A, TNFRSF10B, TNFRSF10C, TNFRSF10D, TNFRSF13B, TNFRSF13C, TNFRSF14, TNFRSF17, TNFRSF18, TNFRSF1A, TNFRSF1B, TNFRSF21, TNFRSF4, TNFRSF8, TNFRSF9, TNFSF10, TNFSF11, TNFSF13, TNFSF13B, TNFSF14, TNFSF4, TNFSF8, TNFSF9, TPBG, TREM1, TSPAN7, VCAM1, VPREB1
